Paper: PMC8415260
Source: Rummagene, which extracts columns of genes from supplementary tables. Genes are given as human symbols even where the study used another organism, and not in the table's order.

Column: DataSheet1.docx-1-pg_mL
Caption: Click here for additional data file
Genes (7): IFNG, IL10, IL2, IL4, IL5, IL6, TNF
